Gene lists read by software from the paper's tables and supplementary files (Rummagene). Names were converted to human gene symbols, whatever the organism studied; row order is not kept.

Genes (6): CD34, GYPA, MPO, CD14, FCER1A, NCAM1
Column: abe4038.nxml--Markers

Paper: PMC7895436
